Gene lists read by software from the paper's tables and supplementary files (Rummagene). Names were converted to human gene symbols, whatever the organism studied; row order is not kept.

Genes (7): ESR1 FRAT1 FRAT2 NCOA3 PIK3R2 RPS6KB1 SP1
Column: APJCP-21-611.nxml--User_ID
Caption: several genes involved in breast cancer regulation by targeting estrogen receptor and Wnt/ß-catenin signaling (**Table 4**)  DEGs Involved in Breast Cancer Regulation, Pathway Enrichment Analysis by WebGestaltRPS6KB1ESR1PIK3R2SP1NCOA3FRAT1FRAT2

Paper: PMC7437309
